Paper: PMC12819441 (part 2 of 9)
Gene lists read by software from the paper's tables and supplementary files (Rummagene). Names were converted to human gene symbols, whatever the organism studied; row order is not kept.

Column: 10238_2025_1985_MOESM1_ESM.xlsx-Table_S8-Table_S8_MAGMA_analysis_of_PSA_with_information_from_GTEx_v8_data
Genes (1638): ABCB5, ABCF1, ABHD11, ABHD12B, ABHD16A, ACBD4, ACHE, ACO1, ACOT4, ACOT6, ACOX1, ACSL6, ACTA2, ACTL6B, ACYP1, ADAM21, ADAM22, ADAMTS16, ADAMTS7, ADAMTS9, ADCK2, ADCY3, ADCY5, ADCY7, ADGRE1, ADH5, ADISSP, ADK, AFG2B, AFG3L2, AGAP5, AGER, AGPAT1, AGR2, AGRN, AHDC1, AHRR, AIF1, AKAP11, AKAP3, AKR1D1, ALG12, ALKBH4, ALLC, AMT, ANKHD1, ANKHD1-EIF4EBP3, ANKRD11, ANKRD13A, ANKRD13B, ANKRD30A, ANKRD33, ANKRD33B, ANKRD37, ANKRD52, ANKRD54, ANKRD62, ANXA11, ANXA5, ANXA7, AOC2, AOC3, AP4M1, AP5B1, APBB3, APLNR, APOM, AQP10, AQP2, ARHGAP35, ARHGEF2, ARHGEF5, ARPC4, ARPC4-TTLL3, ASAP1, ASB10, ASIC1, ASPHD1, ASXL3, ATAT1, ATF1, ATF6B, ATG5, ATL2, ATP1B1, ATP1B2, ATP4A, ATP4B, ATP5F1B, ATP5PD, ATP6V0A1, ATP6V0E1, ATP6V1G2, ATP9A, ATXN2, AURKA, B3GNT4, BAALC, BAD, BAG6, BANK1, BAP1, BBS5, BCAT2, BCKDK, BCL2L15, BCR, BECN1, BEGAIN, BFSP2, BICC1, BICRA, BLOC1S1, BLTP3A, BMERB1, BMF, BMS1, BNIP2, BORA, BRD10, BRD2, BRD7, BRINP3, BRMS1L, BTF3, BTN3A2, BTNL2, BUB1B, C12orf57, C12orf71, C15orf62, C1QL2, C1orf141, C1orf146, C1orf159, C1orf50, C2, C20orf141, C2CD4D, C4A, C4B, C6, C6orf136, C6orf15, C6orf47, C7orf33, C8B, CA12, CABIN1, CABP1, CACNA1H, CACTIN, CAMK2G, CAMSAP1, CANX, CAPG, CAPRIN1, CAPRIN2, CARD14, CARD16, CARD9, CARHSP1, CARMIL1, CARNS1, CASP1, CASTOR1, CATSPER1, CATSPERT, CATSPERZ, CAVIN1, CBLN4, CBX1, CBX5, CBY1, CBY2, CCAR1, CCDC144A, CCDC152, CCDC60, CCDC74A, CCDC88B, CCHCR1, CCK, CCND1, CCNF, CCNI, CCNI2, CCNJ, CCR2, CCR4, CCR7, CCRL2, CD14, CD164, CD274, CD300A, CD320, CD63, CD80, CDAN1, CDC37, CDC42SE2, CDH24, CDHR2, CDHR5, CDK2, CDK5RAP1, CDKAL1, CDKN2D, CDSN, CDV3, CEACAM19, CELSR1, CELSR3, CEND1, CENPA, CENPL, CENPT, CEP44, CERS5, CFAP119, CFAP69, CFAP70, CFAP95, CFB, CFH, CFHR2, CFHR4, CFL1, CGNL1, CGREF1, CHAF1A, CHCHD4, CHCHD5, CHCHD7, CHD1, CHL1, CHLSN, CHRNA9, CHRNB4, CHSY3, CIBAR2, CIDEA, CIDEB, CIMIP2B, CIMIP2C, CITED2, CKAP2L, CKLF, CKLF-CMTM1, CLCF1, CLCN1, CLDN19, CLDN3, CLEC12B, CLEC16A, CLEC1B, CLIC1, CLIC5, CLTB, CMTM1, CMTM2, CNBD1, CNEP1R1, CNOT2, CNPY2, CNTD1, CNTFR, CNTNAP1, CNTNAP3, COG6, COL11A1, COL5A3, COLEC11, COPZ1, COQ10A, COQ3, CORO6, COX16, COX5A, COX7A1, COXFA4L3, CPNE4, CPNE7, CPNE9, CPSF6, CPXM1, CRADD, CRB1, CREB3L1, CREBL2, CRELD2, CREM, CRIP1, CRLF3, CRX, CRY1, CRYGN, CRYGS, CS, CSE1L, CSF2, CSF2RB, CSK, CSNK1G2, CSNK2B, CSRP2, CTBP1, CTCF, CTNNA1, CTRC, CTRL, CTSW, CUL1, CUL2, CX3CL1, CYP11A1, CYP21A2, CYP4F12, CYP4V2, CYRIB, DAND5, DAPL1, DARS2, DCLRE1B, DCSTAMP, DCTN3, DDAH2, DDN, DDR1, DDRGK1, DDX39B, DEDD2, DEFA5, DEFB108B, DEFB113, DEFB114, DEFB121, DEGS2, DENND1B, DENND2B, DENND3, DHX16, DHX58, DIABLO, DIAPH3, DIP2B, DIPK1A, DIPK2A, DIS3, DNAI2, DNAI4, DNAJA2, DNAJB5, DNAJC12, DNAJC9, DNLZ, DNM2, DNMT1, DNMT3A, DOC2A, DPEP2, DPEP3, DPF1, DPY19L4, DR1, DRAM1, DRD4, DSCAM, DUOXA1, DUOXA2, DUS2, DUSP1, DUSP15, DUSP3, DXO, DYNC1H1, DYRK4, E2F1, EAF1, EBF1, EBLN1, ECD, ECH1, ECT2L, EDF1, EEF1A2, EEF1AKMT2, EFCAB13, EFCAB5, EGFL8, EGLN2, EHBP1L1, EHD3, EHMT2, EID2, EID2B, EIF2B2, EIF3G, ELFN2, ELK4, ELL, ELMO2, ELOA, ELOVL2, ELOVL6, EMC3, EML5, EMP1, ENO3, ENTR1, EPB41L2, EPB41L4A, EPCAM, EPM2AIP1, ERAP1, ERAP2, ERBB3, ERMAP, ERO1A, ESRP1, ESRP2, ESRRA, ETS1, EVC2, EVI5, EXOC2, EXOC3, FAM117A, FAM149B1, FAM163B, FAM170A, FAM171A2, FAM177A1, FAM180B, FAM186A, FAM24A, FAM47E, FAM50B, FAM89B, FAM8A1, FAM91A1, FAP, FAS, FASLG, FASTKD1, FAT1, FBF1, FBN1, FBN2, FBXL19, FBXO7, FBXO8, FBXW2, FCAMR, FDX2, FERMT2, FERMT3, FGD6, FGF12, FGR, FIBP, FIG4, FKBP2, FKBPL, FLAD1, FLOT1, FLT3, FNIP1, FOSL1, FOXD1, FOXJ1, FPR1, FRAS1, FRG2C, FSIP1, FUCA1, FXYD2, FYN, FZD6, GABARAP, GABBR1, GADD45B, GAL3ST4, GALK1, GALNT5, GALNT8, GAS7, GATA4, GATD1, GATM, GCA, GDF15, GET1, GFI1, GFOD2, GGCT, GGH, GHDC, GHR, GHRHR, GID8, GIMAP1, GIMAP5, GIT2, GJB3, GLB1, GLMN, GLS2, GNG5, GNGT1, GNL1, GNPNAT1, GNPTG, GNRH2, GOLGA3, GOLGA4, GORASP2, GPA33, GPANK1, GPBP1L1, GPC2, GPD1, GPER1, GPR137, GPR15, GPR171, GPR37L1, GPR62, GPRC5D, GPRIN1, GPSM3, GPX1, GPX5, GPX6, GRAP2, GRHL3, GRIN2D, GRK2, GTF2A2, GTF2H4, GTF3C1, GTPBP1, GXYLT1, H1-1, H1-3, H2AC11, H2BC11, H2BC12, H2BC5, H3C15, H3C4, HAAO, HACE1, HAO1, HARS1, HAS3, HCN2, HDAC2, HDAC4, HDDC2, HDHD5, HERC4, HEXB, HIBCH, HIF1A, HLA-A, HLA-B, HLA-C, HLA-DMA, HLA-DMB, HLA-DOA, HLA-DOB, HLA-DPB1, HLA-DQA1, HLA-DQA2, HLA-DQB1, HLA-DQB2, HLA-DRA, HLA-DRB1, HLA-DRB5, HLA-E, HLA-F, HLA-G, HMCN1, HMG20B, HMGCL, HMGCS1, HMGXB4, HNRNPA1, HNRNPCL1, HNRNPK, HOXA4, HOXB5, HOXB6, HOXC11, HOXD1, HOXD3, HOXD4, HPX, HS3ST5, HSD17B14, HSD17B6, HSD17B7, HSD17B8, HSD3B7, HSF1, HSP90AA1, HSPA1A, HSPA1B, HSPA1L, HSPB1, HTATIP2, ICAM1, ICAM3, ICAM5, ICOS, IDH2, IER3, IFIH1, IFNLR1, IFTAP, IGF2BP1, IGFBP6, IGSF10, IGSF23, IK, IKZF4, IL12B, IL13, IL1R2, IL2, IL21, IL23R, IL2RA, IL3, IL4, IL5, IL6R, IL7, IL9, ILDR2, ILF3, ILRUN, IMP4, IMPG2, INCA1, INF2, ING3, INO80E, INPP1, INPP5E, INSL4, INTS8, IQCF2, IRF1, IRF5, IRF7, IRF9, IRX5, ISM1, ISYNA1, ITFG2, ITGA10, ITGB3, ITIH2, ITPRIPL2, JOSD1, JUP, KAT2A, KAT5, KAT8, KATNIP, KBTBD11, KCNA1, KCNC4, KCNH4, KCNH7, KCNH8, KCNJ1, KCNJ5, KCNMA1, KCNMB4, KCTD13, KDELR1, KIAA0513, KIAA1755, KIF1B, KIF25, KIF26B, KIF3A, KIFC1, KIRREL3, KLF10, KLF11, KLF2, KLF7, KLHL17, KLK14, KLKB1, KLRC1, KLRC2, KLRC4, KLRF1, KLRK1, KMO, KPNB1, KRT17, KRT28, KRT31, KRT33B, KRT34, KRT37, KRT38, KRT80, KRT82, KRT83, KRT9, KRTAP17-1, KRTAP2-2, KRTAP2-4, KRTAP4-16, KRTAP5-10, KRTAP5-9, KRTAP9-3, KSR1, LAMTOR4, LAPTM4B, LARS2, LATS1, LBX1, LCA5L, LCAT, LCE2B, LFNG, LGALS9B, LHFPL5, LIMA1, LIMD1, LIN7B, LMAN1L, LMNTD2, LMO1, LNP1, LNPEP, LOC730098, LPIN2, LRP10, LRP11, LRRC18, LRRC25, LRRC3, LRRC37A3, LRRC43, LRRC55, LRRFIP2, LRTM3, LRWD1, LSAMP, LSM2, LST1, LTA, LTB, LTB4R2, LY6G5B, LY6G5C, LY6G6C, LY6G6D, LY6G6F, LY6G6F-LY6G6D, LYPD3, LYPD5, LYRM9, LYZ, MACROD1, MAD1L1, MAD2L2, MAEA, MAFG, MAFK, MAGEL2, MAGI3, MAN2B2, MANBA, MAP3K1, MAP3K11, MAPK13, MARVELD1, MAS1L, MATN2, MBD4, MC1R, MC3R, MCCD1, MDC1, MDK, MED12L, MED27, MEI4, METTL6, MFN2, MFSD6, MICA, MICB, MIER1, MIER3, MIMS2, MIP, MKKS, MLANA, MLEC, MLH1, MLH3, MLKL, MLXIP, MMD2, MMP19, MMP3, MOG, MOK, MORF4L1, MORN3, MPI, MPIG6B, MPND, MPP2, MPP7, MRGPRX3, MROH1, MROH2B, MROH8, MROH9, MRPL36, MRPL38, MRPL4, MRPS16, MRPS18B, MS4A13, MS4A18, MS4A2, MSC, MSH2, MSH5, MSH6, MT1B, MT1H, MT3, MTBP, MTSS1, MUC12, MUC21, MUC22, MUCL3, MYO18A, MYO3B, MYOM3, MYOZ1, MYT1L, NAA50, NABP2, NACA, NADK2, NAGLU, NAMPT, NAP1L5, NAPG, NAPRT, NAT10, NAT9, NCMAP, NCR3, NDC80, NDFIP1, NDST2, NDST4, NDUFA2, NDUFA7, NDUFA9, NDUFAF6, NDUFB2, NDUFB6, NDUFV2, NECAB3, NECAP1, NEIL2, NEIL3, NEK1, NEK9, NELFE, NEMP2, NEU1, NFATC3, NFE2L1, NFIA, NFIC, NFIX, NFKBIA, NFKBIE, NFKBIL1, NFRKB, NGDN, NGF, NINJ1, NIPAL2, NISCH, NKAPL, NKX1-1, NKX2-2, NKX2-8, NLGN1, NLK, NLRP5, NMRK1, NOAZFP, NOC2L, NOL11, NOMO3, NOS2, NOTCH4, NOXA1, NPDC1, NPEPPS, NPIPB11, NPIPB12, NR2C1, NR5A1, NR5A2, NR6A1, NRBP2, NREP, NRM, NRN1L, NRXN2, NT5DC4, NTNG2, NTRK2, NUDT13, NUDT4, NUF2, NUFIP1, NUP153, NUP43, NUTF2, OAS1, OAS2, OAS3, ODAD2, OGFOD2, OGFRL1, OGG1, OLFM1, OLFML2A, OPRD1, OPTN, OR10C1, OR10R2, OR11A1, OR12D3, OR14J1, OR1I1, OR1L1, OR2H1, OR2H2, OR2J1, OR2J2, OR2J3, OR4A16, OR4B1, OR4D1, OR4F15, OR4P4, OR4S1, OR4X1, OR52N1, OR56A1, OR5B17, OR5B3, OR5V1, OR6C68, OR8D1, OR8U1, OR9Q1, OR9Q2, OTOP1, OTULIN, OTULINL, OVOL1, OXR1, P3H1, P3H2, P4HA1, P4HA2, PABPC3, PACS2, PALM2AKAP2, PAN2, PAPOLG, PAQR4, PARP15, PAX9, PBX1, PBX2, PBXIP1, PCDH17, PCDHA1, PCDHA2, PCDHB12, PCGF5, PCMT1, PCNA, PCNP, PCNX3, PCSK1, PDE10A, PDE4A, PDE8A, PDE9A, PDLIM4, PECR, PERM1, PERP, PEX10, PEX13, PGBD1, PGLYRP3, PGLYRP4, PGPEP1L, PHOX2A, PHRF1, PHTF1, PIBF1, PIK3CD, PIPOX, PIRT, PITHD1, PKIG, PKMYT1, PLA2G15, PLA2G2A, PLAC8L1, PLCB3, PLCL1, PLCL2, PLEKHN1, PLPP3, PMEL, PMEPA1, PMPCA, PMVK, PNISR, PODN, POFUT4, POLD4, POLI, POLR1H, POLR2J, POLR3G, POM121L2, POP4, POU2AF3, POU5F1, PPAN, PPAN-P2RY11, PPFIA3, PPIL6, PPM1D, PPP1CA, PPP1CB, PPP1R10, PPP1R11, PPP1R14B, PPP1R14D, PPP1R16B, PPP1R18, PPP1R2, PPP2R1A, PPP2R3C, PPP3CB, PPT2, PRDM15, PRDM16, PRDM5, PRDX5, PRKAA2, PRKN, PRM3, PRMT2IP, PRORP, PRR14, PRR3, PRR36, PRR5, PRR5L, PRRC2A, PRRT1, PRRT3, PRRT4, PRSS16, PRSS36, PRSS53, PRX, PRXL2A, PSEN2, PSG1, PSG6, PSMA6, PSMB10, PSMB8, PSMB9, PSMC6, PSMD5, PSORS1C1, PSORS1C2, PTGES, PTPMT1, PTPN2, PTPN22, PTPN5, PTPRA, PUS10, PVR, PXMP4, PYGL, PYGO2, QPRT, QTRT1, RAB13, RAB27B, RAB4B, RAB5B, RAB5C, RACK1, RAD50, RAE1, RAG1, RAG2, RAI1, RALA, RALGAPA1, RANBP10, RANBP3L, RAPGEF6, RASA4B, RAVER1, RBL1, RBM27, RBM28, RBP7, REL, RELA, RET, REV3L, RGMB, RGS2, RGS8, RHOF, RIC3, RIGI, RILP, RING1, RINL, RIPOR1, RLF, RMI1, RMI2, RNASEH2B, RNASEH2C, RND2, RND3, RNF114, RNF145, RNF223, RNF39, RNF41, RNF5, RORC, RPAP2, RPF1, RPL13, RPL24, RPL3, RPL31, RPL5, RPL9, RPP21, RPRD1B, RPS18, RPS26, RPS28, RPS3, RPS6KA4, RPSA, RRAS, RRAS2, RSBN1, RTP3, RTP4, RUFY4, RUNX1, RUNX3, RXFP2, RXRB, RYR1, S100A10, S100A9, S1PR2, S1PR5, SALL2, SAMD11, SAMHD1, SAPCD1, SAPCD2, SAXO6, SBK1, SCAMP2, SCAMP5, SCAND3, SCARB2, SCCPDH, SCHIP1, SCLY, SCML4, SCNN1A, SCNN1G, SCRN1, SCYL1, SDC4, SDR9C7, SEC16A, SEC24C, SEH1L, SEPTIN8, SETD1A, SETD1B, SETD9, SF3B2, SFRP5, SFTA2, SGIP1, SGSH, SH2B3, SH2D4B, SH3BP5L, SH3GL1, SH3GL3, SHC1, SHE, SHISA2, SIGLEC15, SIPA1, SIRT1, SIRT7, SKIC2, SLA, SLAMF8, SLC10A2, SLC12A4, SLC12A8, SLC14A1, SLC16A10, SLC17A1, SLC22A4, SLC22A5, SLC25A34, SLC25A38, SLC26A6, SLC28A2, SLC29A1, SLC2A1, SLC2A14, SLC35A4, SLC35D1, SLC35H1, SLC36A3, SLC37A3, SLC38A11, SLC38A2, SLC39A3, SLC39A5, SLC39A7, SLC44A2, SLC44A4, SLC4A9, SLC52A1, SLC52A3, SLC60A1, SLC60A2, SLC67A2, SLC68A1, SLC7A1, SLC9A3, SLC9A8, SMARCD1, SMARCE1, SMCHD1, SMG1, SMIM11, SMLR1, SMR3B, SMYD1, SNAI1, SNAPC4, SNED1, SNRNP35, SNRNP48, SNRNP70, SNRPC, SNTA1, SNX11, SNX19, SNX32, SNX8, SOCS1, SOS1, SP110, SP140, SP140L, SP6, SPACDR, SPATA2, SPATC1, SPATS2L, SPDEF, SPDYA, SPECC1, SPG7, SPIC, SPINT1, SPN, SPO11, SPON2, SPRR1A, SPRR1B, SPRR2D, SPRR3, SPRR4, SPRYD4, SPTA1, SPTBN1, SRA1, SRCAP, SREBF1, SREBF2, SREK1, SRP54, SRPK1, SRRM1, SRRT, SSBP4, SSH2, SSH3, SSMEM1, SSR2, SSR3, SSUH2, SSX2IP, ST6GALNAC1, STAP2, STARD13, STARD6, STARD9, STAT2, STAT4, STIP1, STRN, STT3B, STX1B, STX4, STXBP4, STYX, STYXL2, SUCO, SUMO3, SUMO4, SUOX, SUSD2, SUSD4, SVBP, SVIP, SYDE2, SYNGAP1, SYNJ2BP, SYNPO2L, TAAR2, TAAR6, TAB2, TAF11, TAF1B, TAF3, TAF5L, TAF8, TALDO1, TAOK2, TAP2, TAS2R1, TBC1D10C, TBC1D13, TBC1D2, TBC1D32, TBC1D5, TBKBP1, TBX15, TBX21, TCF12, TCF19, TCF4, TCHP, TCN2, TCP11L1, TEC, TEDC1, TEDC2, TEFM, TEK, TEN1, TENT4A, TERT, TET1, TEX15, TFF3, TG, TGFA, TGFBR3, THAP8, THBS2, THEM5, TIGD7, TK2, TLDC2, TLK1, TLR4, TM2D1, TM4SF4, TMC6, TMCO2, TMED10, TMED4, TMEM120B, TMEM131L, TMEM134, TMEM14C, TMEM17, TMEM184A, TMEM186, TMEM190, TMEM196, TMEM215, TMEM219, TMEM230, TMEM237, TMEM239, TMEM268, TMEM43, TMEM69, TMEM74, TMEM8B, TMEM97, TNF, TNFAIP3, TNFRSF9, TNIP1, TNK2, TNN, TNNC1, TNP1, TNP2, TNPO3, TNS3, TNXB, TOM1, TOM1L2, TOMM20L, TOMM22, TOMM70, TOP2B, TOPORS, TOX, TOX3, TP53INP1, TP53TG3D, TPM3, TPRX1, TRABD2B, TRAF3IP2, TRAK1, TRANK1, TRAPPC14, TRIM10, TRIM15, TRIM26, TRIM27, TRIM31, TRIM39, TRIM39-RPP21, TRIM40, TRIM43, TRIM47, TRIM49B, TRIM52, TRIM56, TRIM64C, TRIM65, TRIML1, TRPT1, TSBP1, TSNAXIP1, TSPAN19, TST, TTBK2, TTC14, TTK, TTLL12, TTLL3, TTLL9, TTPA, TUB, TUBB, TUBB6, TULP3, TWF1, TYK2, TYR, UAP1, UBAC2, UBD, UBE2E2, UBE2E3, UBE2F, UBE2G2, UBE2L3, UBE4B, UBLCP1, UBQLN4, UBXN6, UCK1, UFM1, UFSP1, UFSP2, UHMK1, UHRF2, UIMC1, ULK3, ULK4, UMAD1, UNC13C, UNKL, UQCC4, USF3, USP45, USP54, UTS2B, UVSSA, VARS1, VARS2, VAX2, VIP, VKORC1, VLDLR, VMA22, VN1R1, VN1R4, VNN1, VPS18, VPS54, VWA1, VWA7, WARS2, WDFY4, WDR20, WDR55, WDR64, WHR1, WNK4, WNT7A, XAF1, XBP1, XIRP1, XPC, XYLT1, YAE1, YDJC, YEATS4, YJU2B, ZBED4, ZBTB12, ZBTB20, ZBTB24, ZC2HC1C, ZDHHC11, ZDHHC17, ZFP57, ZFYVE19, ZFYVE27, ZGLP1, ZKSCAN1, ZKSCAN3, ZKSCAN4, ZKSCAN8, ZMIZ1, ZMPSTE24, ZNF107, ZNF133, ZNF140, ZNF165, ZNF177, ZNF219, ZNF236, ZNF280D, ZNF281, ZNF283, ZNF311, ZNF419, ZNF45, ZNF559, ZNF559-ZNF177, ZNF578, ZNF623, ZNF629, ZNF646, ZNF665, ZNF668, ZNF676, ZNF680, ZNF707, ZNF708, ZNF730, ZNF771, ZNF783, ZNF784, ZNF835, ZNF92, ZNRD2, ZSCAN12, ZSCAN23, ZSCAN31, ZSCAN9, ZSWIM2, ZSWIM8

Column: 10238_2025_1985_MOESM1_ESM.xlsx-Table_S8-Unnamed_9
Genes (1649): ABCB5, ABCF1, ABHD11, ABHD12B, ABHD16A, ACBD4, ACHE, ACO1, ACOT4, ACOT6, ACOX1, ACSL6, ACTA2, ACTL10, ACTL6B, ACYP1, ADAM21, ADAM22, ADAMTS16, ADAMTS7, ADAMTS9, ADCK2, ADCY3, ADCY5, ADCY7, ADGRE1, ADH5, ADISSP, ADK, AFG2B, AFG3L2, AGAP5, AGER, AGPAT1, AGR2, AGRN, AHDC1, AHRR, AIF1, AKAP11, AKAP3, AKR1D1, ALG12, ALKBH4, ALLC, AMT, ANKHD1, ANKHD1-EIF4EBP3, ANKRD11, ANKRD13A, ANKRD13B, ANKRD30A, ANKRD33, ANKRD33B, ANKRD37, ANKRD52, ANKRD54, ANKRD62, ANXA11, ANXA5, ANXA7, AOC2, AOC3, AP4M1, AP5B1, APBB3, APLNR, APOM, AQP10, AQP2, ARHGAP35, ARHGEF2, ARHGEF5, ARPC4, ARPC4-TTLL3, ASAP1, ASB10, ASIC1, ASPHD1, ASXL3, ATAT1, ATF1, ATF6B, ATG5, ATL2, ATP1B1, ATP1B2, ATP4A, ATP4B, ATP5F1B, ATP5PD, ATP6V0A1, ATP6V0E1, ATP6V1G2, ATP9A, ATXN2, AURKA, B3GNT4, BAALC, BAD, BAG6, BANK1, BAP1, BBS5, BCAT2, BCKDK, BCL2L15, BCR, BECN1, BEGAIN, BFSP2, BICC1, BICRA, BLOC1S1, BLTP3A, BMERB1, BMF, BMS1, BNIP2, BOP1, BORA, BRD10, BRD2, BRD7, BRINP3, BRMS1L, BTF3, BTN3A2, BTNL2, BUB1B, C12orf57, C12orf71, C15orf62, C1QL2, C1orf141, C1orf146, C1orf159, C1orf50, C2, C20orf141, C2CD4D, C4A, C4B, C6, C6orf136, C6orf15, C6orf47, C7orf33, C8B, CA12, CABIN1, CABP1, CACNA1H, CACTIN, CAMK2G, CAMSAP1, CANX, CAPG, CAPRIN1, CAPRIN2, CARD14, CARD16, CARD9, CARHSP1, CARMIL1, CARNS1, CASP1, CAST, CASTOR1, CATSPER1, CATSPERT, CATSPERZ, CAVIN1, CBLN4, CBX1, CBX5, CBY1, CBY2, CCAR1, CCDC144A, CCDC152, CCDC60, CCDC74A, CCDC88B, CCHCR1, CCK, CCND1, CCNF, CCNI, CCNI2, CCNJ, CCR2, CCR4, CCR7, CCRL2, CD14, CD164, CD274, CD300A, CD320, CD63, CD80, CDAN1, CDC37, CDC42SE2, CDH24, CDHR2, CDHR5, CDK2, CDK5RAP1, CDKAL1, CDKN2D, CDSN, CDV3, CEACAM19, CELSR1, CELSR3, CEND1, CENPA, CENPL, CENPT, CEP44, CERS5, CFAP119, CFAP69, CFAP70, CFAP95, CFB, CFH, CFHR2, CFHR4, CFL1, CGNL1, CGREF1, CHAF1A, CHCHD4, CHCHD5, CHCHD7, CHD1, CHL1, CHLSN, CHRNA9, CHRNB4, CHSY3, CIBAR2, CIDEA, CIDEB, CIMIP2B, CIMIP2C, CITED2, CKAP2L, CKLF, CKLF-CMTM1, CLCF1, CLCN1, CLDN19, CLDN3, CLEC12B, CLEC16A, CLEC1B, CLIC1, CLIC5, CLTB, CMTM1, CMTM2, CNBD1, CNEP1R1, CNOT2, CNPY2, CNTD1, CNTFR, CNTNAP1, CNTNAP3, COG6, COL11A1, COL5A3, COLEC11, COPZ1, COQ10A, COQ3, CORO6, COX16, COX5A, COX7A1, COXFA4L3, CPNE4, CPNE7, CPNE9, CPSF6, CPXM1, CRADD, CRB1, CREB3L1, CREBL2, CRELD2, CREM, CRIP1, CRLF3, CRX, CRY1, CRYGN, CRYGS, CS, CSE1L, CSF2, CSF2RB, CSK, CSNK1G2, CSNK2B, CSRP2, CTBP1, CTCF, CTNNA1, CTRC, CTRL, CTSW, CUL1, CUL2, CX3CL1, CYP11A1, CYP21A2, CYP4F12, CYP4V2, CYRIB, DAND5, DAPL1, DARS2, DCLRE1B, DCSTAMP, DCTN3, DDAH2, DDN, DDR1, DDRGK1, DDX39B, DEDD2, DEFA5, DEFB108B, DEFB113, DEFB114, DEFB121, DEGS2, DENND1B, DENND2B, DENND3, DHX16, DHX58, DIABLO, DIAPH3, DIP2B, DIPK1A, DIPK2A, DIS3, DNAI2, DNAI4, DNAJA2, DNAJB5, DNAJC12, DNAJC9, DNLZ, DNM2, DNMT1, DNMT3A, DOC2A, DPEP2, DPEP3, DPF1, DPY19L4, DR1, DRAM1, DRD4, DSCAM, DUOXA1, DUOXA2, DUS2, DUSP1, DUSP15, DUSP3, DXO, DYNC1H1, DYRK4, E2F1, EAF1, EBF1, EBLN1, ECD, ECH1, ECT2L, EDF1, EEF1A2, EEF1AKMT2, EFCAB13, EFCAB5, EGFL8, EGLN2, EHBP1L1, EHD3, EHMT2, EID2, EID2B, EIF2B2, EIF3G, ELFN2, ELK4, ELL, ELMO2, ELOA, ELOVL2, ELOVL6, EMC3, EML5, EMP1, ENO3, ENTR1, EPB41L2, EPB41L4A, EPCAM, EPM2AIP1, ERAP1, ERAP2, ERBB3, ERMAP, ERO1A, ESRP1, ESRP2, ESRRA, ETS1, EVC2, EVI5, EXOC2, EXOC3, FAM117A, FAM149B1, FAM163B, FAM170A, FAM171A2, FAM177A1, FAM180B, FAM186A, FAM24A, FAM47E, FAM50B, FAM89B, FAM8A1, FAM91A1, FAP, FAS, FASLG, FASTKD1, FAT1, FBF1, FBN1, FBN2, FBXL19, FBXO7, FBXO8, FBXW2, FCAMR, FDX2, FERMT2, FERMT3, FGD6, FGF12, FGR, FIBP, FIG4, FKBP2, FKBPL, FLAD1, FLOT1, FLT3, FNIP1, FOSL1, FOXD1, FOXJ1, FPR1, FRAS1, FRG2C, FSIP1, FUCA1, FXYD2, FYN, FZD6, GABARAP, GABBR1, GADD45B, GAL3ST4, GALK1, GALNT5, GALNT8, GAS7, GATA4, GATD1, GATM, GCA, GDF15, GET1, GFI1, GFOD2, GGCT, GGH, GHDC, GHR, GHRHR, GID8, GIMAP1, GIMAP5, GIT2, GJB3, GLB1, GLMN, GLS2, GNG5, GNGT1, GNL1, GNPNAT1, GNPTG, GNRH2, GOLGA3, GOLGA4, GORASP2, GPA33, GPANK1, GPBP1L1, GPC2, GPD1, GPER1, GPR137, GPR15, GPR171, GPR37L1, GPR62, GPRC5D, GPRIN1, GPSM3, GPX1, GPX5, GPX6, GRAP2, GRHL3, GRIN2D, GRK2, GTF2A2, GTF2H4, GTF3C1, GTPBP1, GXYLT1, H1-1, H1-3, H2AC11, H2BC11, H2BC12, H2BC5, H3C15, H3C4, H4C5, HAAO, HACE1, HAO1, HARS1, HAS3, HCN2, HDAC2, HDAC4, HDDC2, HDHD5, HERC4, HEXB, HIBCH, HIF1A, HLA-A, HLA-B, HLA-C, HLA-DMA, HLA-DMB, HLA-DOA, HLA-DOB, HLA-DPB1, HLA-DQA1, HLA-DQA2, HLA-DQB1, HLA-DQB2, HLA-DRA, HLA-DRB1, HLA-DRB5, HLA-E, HLA-F, HLA-G, HMCN1, HMG20B, HMGCL, HMGCS1, HMGXB4, HNRNPA1, HNRNPCL1, HNRNPK, HOXA4, HOXB5, HOXB6, HOXC11, HOXD1, HOXD3, HOXD4, HPX, HS3ST5, HSD17B14, HSD17B6, HSD17B7, HSD17B8, HSD3B7, HSF1, HSP90AA1, HSPA1A, HSPA1B, HSPA1L, HSPB1, HTATIP2, ICAM1, ICAM3, ICAM5, ICOS, IDH2, IER3, IFIH1, IFNLR1, IFTAP, IGF2BP1, IGFBP6, IGSF10, IGSF23, IK, IKZF4, IL12B, IL13, IL1R2, IL2, IL21, IL23R, IL2RA, IL3, IL4, IL5, IL6R, IL7, IL9, ILDR2, ILF3, ILRUN, IMP4, IMPG2, INCA1, INF2, ING3, INO80E, INPP1, INPP5E, INSL4, INTS8, IQCF2, IRF1, IRF5, IRF7, IRF9, IRX5, ISM1, ISYNA1, ITFG2, ITGA10, ITGB3, ITIH2, ITPRIPL2, JOSD1, JUP, KAT2A, KAT5, KAT8, KATNIP, KBTBD11, KCNA1, KCNC4, KCNH4, KCNH7, KCNH8, KCNJ1, KCNJ5, KCNMA1, KCNMB4, KCTD13, KDELR1, KIAA0513, KIAA1755, KIF1B, KIF25, KIF26B, KIF3A, KIFC1, KIRREL3, KLF10, KLF11, KLF2, KLF7, KLHL17, KLK14, KLKB1, KLRC1, KLRC2, KLRC3, KLRC4, KLRC4-KLRK1, KLRF1, KLRK1, KMO, KPNB1, KRT17, KRT222, KRT28, KRT31, KRT33B, KRT34, KRT37, KRT38, KRT80, KRT82, KRT83, KRT9, KRTAP17-1, KRTAP2-2, KRTAP2-4, KRTAP4-16, KRTAP5-10, KRTAP5-9, KRTAP9-3, KSR1, LAMTOR4, LAPTM4B, LARS2, LATS1, LBX1, LCA5L, LCAT, LCE2B, LFNG, LGALS9B, LHFPL5, LIMA1, LIMD1, LIN7B, LMAN1L, LMNTD2, LMO1, LNP1, LNPEP, LPIN2, LRP10, LRP11, LRRC18, LRRC25, LRRC3, LRRC37A3, LRRC43, LRRC55, LRRFIP2, LRTM3, LRWD1, LSAMP, LSM2, LST1, LTA, LTB, LTB4R2, LY6G5B, LY6G5C, LY6G6C, LY6G6D, LY6G6F, LYPD3, LYPD5, LYRM9, LYZ, MACROD1, MAD1L1, MAD2L2, MAEA, MAFG, MAFK, MAGEL2, MAGI3, MAN2B2, MANBA, MAP3K1, MAP3K11, MAPK13, MARVELD1, MAS1L, MATN2, MBD4, MC1R, MC3R, MCCD1, MDC1, MDK, MED12L, MED27, MEI4, METTL6, MFN2, MFSD6, MICA, MICB, MIER1, MIER3, MIMS2, MIP, MKKS, MLANA, MLEC, MLH1, MLH3, MLKL, MLXIP, MMD2, MMP19, MMP3, MOG, MOK, MORF4L1, MORN3, MPI, MPIG6B, MPND, MPP2, MPP7, MRGPRX3, MROH1, MROH2B, MROH8, MROH9, MRPL36, MRPL38, MRPL4, MRPS16, MRPS18B, MS4A13, MS4A18, MS4A2, MSC, MSH2, MSH5, MSH6, MT1B, MT1H, MT3, MTBP, MTSS1, MUC12, MUC21, MUC22, MUCL3, MYO18A, MYO3B, MYOM3, MYOZ1, MYT1L, NAA50, NABP2, NACA, NADK2, NAGLU, NAMPT, NAP1L5, NAPG, NAPRT, NAT10, NAT9, NBL1, NCMAP, NCR3, NDC80, NDFIP1, NDST2, NDST4, NDUFA2, NDUFA7, NDUFA9, NDUFAF6, NDUFB2, NDUFB6, NDUFV2, NECAB3, NECAP1, NEIL2, NEIL3, NEK1, NEK9, NELFE, NEMP2, NEU1, NFATC3, NFE2L1, NFIA, NFIC, NFIX, NFKBIA, NFKBIE, NFKBIL1, NFRKB, NGDN, NGF, NINJ1, NIPAL2, NISCH, NKAPL, NKX1-1, NKX2-2, NKX2-8, NLGN1, NLK, NLRP5, NMRK1, NOAZFP, NOC2L, NOL11, NOMO3, NOS2, NOTCH4, NOXA1, NPDC1, NPEPPS, NPIPB11, NR2C1, NR5A1, NR5A2, NR6A1, NRBP2, NREP, NRM, NRN1L, NRXN2, NT5DC4, NTNG2, NTRK2, NUDT13, NUDT4, NUF2, NUFIP1, NUP153, NUP43, NUTF2, OAS1, OAS2, OAS3, ODAD2, OGFOD2, OGFRL1, OGG1, OLFM1, OLFML2A, OPRD1, OPTN, OR10C1, OR10R2, OR11A1, OR12D2, OR12D3, OR14J1, OR1I1, OR1L1, OR1S1, OR2H1, OR2H2, OR2J1, OR2J2, OR2J3, OR4A16, OR4B1, OR4D1, OR4F15, OR4P4, OR4S1, OR4X1, OR52N1, OR56A1, OR5B17, OR5B3, OR5V1, OR6C68, OR6Q1, OR8D1, OR8K3, OR8U1, OR9Q1, OR9Q2, OTOP1, OTULIN, OTULINL, OVOL1, OXR1, P3H1, P3H2, P4HA1, P4HA2, PABPC3, PACS2, PALM2AKAP2, PAN2, PAPOLG, PAQR4, PARP15, PAX9, PBX1, PBX2, PBXIP1, PCDH17, PCDHA1, PCDHA2, PCDHB12, PCGF2, PCGF5, PCMT1, PCNA, PCNP, PCNX3, PCSK1, PDE10A, PDE4A, PDE8A, PDE9A, PDLIM4, PECR, PERM1, PERP, PEX10, PEX13, PGBD1, PGLYRP3, PGLYRP4, PGPEP1L, PHOX2A, PHRF1, PHTF1, PIBF1, PIK3CD, PIPOX, PIRT, PITHD1, PKIG, PKMYT1, PLA2G15, PLA2G2A, PLAC8L1, PLCB3, PLCL1, PLCL2, PLEKHN1, PLPP3, PMEL, PMEPA1, PMPCA, PMVK, PNISR, PODN, POFUT4, POLD4, POLI, POLR1H, POLR2J, POLR3G, POM121L2, POP4, POU2AF3, POU5F1, PPAN, PPAN-P2RY11, PPFIA3, PPIL6, PPM1D, PPP1CA, PPP1CB, PPP1R10, PPP1R11, PPP1R14B, PPP1R14D, PPP1R16B, PPP1R18, PPP1R2, PPP2R1A, PPP2R3C, PPP3CB, PPT2, PRDM15, PRDM16, PRDM5, PRDX5, PRKAA2, PRKN, PRM3, PRMT2IP, PRORP, PRR14, PRR3, PRR5, PRR5L, PRRC2A, PRRT1, PRRT3, PRRT4, PRSS16, PRSS36, PRSS53, PRX, PRXL2A, PSEN2, PSG1, PSG6, PSMA6, PSMB10, PSMB8, PSMB9, PSMC6, PSMD5, PSORS1C1, PSORS1C2, PTGES, PTPMT1, PTPN2, PTPN22, PTPN5, PTPRA, PUS10, PVR, PXMP4, PYGL, PYGO2, QPRT, QTRT1, RAB13, RAB27B, RAB4B, RAB5B, RAB5C, RACK1, RAD50, RAE1, RAG1, RAG2, RAI1, RALA, RALGAPA1, RANBP10, RANBP3L, RAPGEF6, RASA4B, RAVER1, RBL1, RBM27, RBM28, RBP7, REL, RELA, RET, REV3L, RGMB, RGS2, RGS8, RHOF, RIC3, RIGI, RILP, RING1, RINL, RIPOR1, RLF, RMI1, RMI2, RNASEH2B, RNASEH2C, RND2, RND3, RNF114, RNF145, RNF223, RNF39, RNF41, RNF5, RORC, RPAP2, RPF1, RPL13, RPL24, RPL3, RPL31, RPL5, RPL9, RPP21, RPRD1B, RPS18, RPS26, RPS28, RPS3, RPS6KA4, RPSA, RRAS, RRAS2, RSBN1, RTP3, RTP4, RUFY4, RUNX1, RUNX3, RXFP2, RXRB, RYR1, S100A10, S100A9, S1PR2, S1PR5, SALL2, SAMD11, SAMHD1, SAPCD1, SAPCD2, SAXO6, SBK1, SCAMP2, SCAMP5, SCAND3, SCARB2, SCCPDH, SCHIP1, SCLY, SCML4, SCNN1A, SCNN1G, SCRN1, SCYL1, SDC4, SDIM1, SDR9C7, SEC16A, SEC24C, SEH1L, SEPTIN4, SEPTIN8, SETD1A, SETD1B, SETD9, SF3B2, SFRP5, SFTA2, SGIP1, SGSH, SH2B3, SH2D4B, SH3BP5L, SH3GL1, SH3GL3, SHC1, SHE, SHISA2, SIGLEC15, SIPA1, SIRT1, SIRT7, SKIC2, SLA, SLAMF8, SLC10A2, SLC12A4, SLC12A8, SLC14A1, SLC16A10, SLC17A1, SLC22A4, SLC22A5, SLC25A34, SLC25A38, SLC26A6, SLC28A2, SLC29A1, SLC2A1, SLC2A14, SLC35A4, SLC35D1, SLC35H1, SLC36A3, SLC37A3, SLC38A11, SLC38A2, SLC39A3, SLC39A5, SLC39A7, SLC44A2, SLC44A4, SLC4A9, SLC52A1, SLC52A3, SLC60A1, SLC60A2, SLC67A2, SLC68A1, SLC7A1, SLC9A3, SLC9A8, SMARCD1, SMARCE1, SMCHD1, SMG1, SMIM11, SMLR1, SMR3B, SMYD1, SNAI1, SNAPC4, SNED1, SNRNP35, SNRNP48, SNRNP70, SNRPC, SNTA1, SNX11, SNX19, SNX32, SNX8, SOCS1, SOS1, SP110, SP140, SP140L, SP6, SPACDR, SPATA2, SPATC1, SPATS2L, SPDEF, SPDYA, SPECC1, SPG7, SPIC, SPINT1, SPN, SPO11, SPON2, SPRR1A, SPRR1B, SPRR2D, SPRR3, SPRR4, SPRYD4, SPTA1, SPTBN1, SRA1, SRCAP, SREBF1, SREBF2, SREK1, SRP54, SRPK1, SRRM1, SRRT, SSBP4, SSH2, SSH3, SSMEM1, SSR2, SSR3, SSUH2, SSX2IP, ST6GALNAC1, STAP2, STARD13, STARD6, STARD9, STAT2, STAT4, STIP1, STRN, STT3B, STX1B, STX4, STXBP4, STYX, SUCO, SUMO3, SUMO4, SUOX, SUSD2, SUSD4, SVBP, SVIP, SYDE2, SYNGAP1, SYNJ2BP, SYNPO2L, TAAR2, TAAR6, TAB2, TAF11, TAF1B, TAF3, TAF5L, TAF8, TALDO1, TAOK2, TAP2, TAS2R1, TBC1D10C, TBC1D13, TBC1D2, TBC1D32, TBC1D5, TBKBP1, TBX15, TBX21, TCF12, TCF19, TCF4, TCHP, TCN2, TCP11L1, TEC, TEDC1, TEDC2, TEFM, TEK, TEN1, TENT4A, TERT, TET1, TEX15, TFF3, TG, TGFA, TGFBR3, THAP8, THBS2, THEM5, TIGD7, TK2, TLDC2, TLK1, TLR4, TM2D1, TM4SF4, TMC6, TMCO2, TMED10, TMED4, TMEM120B, TMEM131L, TMEM134, TMEM14C, TMEM17, TMEM184A, TMEM186, TMEM190, TMEM196, TMEM215, TMEM219, TMEM230, TMEM237, TMEM239, TMEM268, TMEM43, TMEM69, TMEM74, TMEM8B, TMEM97, TNF, TNFAIP3, TNFRSF9, TNIP1, TNK2, TNN, TNNC1, TNP1, TNP2, TNPO3, TNS3, TNXB, TOM1, TOM1L2, TOMM20L, TOMM22, TOMM70, TOP2B, TOPORS, TOX, TOX3, TP53INP1, TP53TG3D, TPM3, TPRX1, TRABD2B, TRAF3IP2, TRAK1, TRANK1, TRAPPC14, TRIM10, TRIM15, TRIM26, TRIM27, TRIM31, TRIM39, TRIM39-RPP21, TRIM40, TRIM43, TRIM47, TRIM49B, TRIM52, TRIM56, TRIM64C, TRIM65, TRIML1, TRPT1, TSBP1, TSNAXIP1, TSPAN19, TST, TTBK2, TTC14, TTK, TTLL12, TTLL3, TTLL9, TTPA, TUB, TUBB, TUBB6, TULP3, TWF1, TYK2, TYR, UAP1, UBAC2, UBD, UBE2E2, UBE2E3, UBE2F, UBE2G2, UBE2L3, UBE4B, UBLCP1, UBQLN4, UBXN6, UCK1, UFM1, UFSP1, UFSP2, UHMK1, UHRF2, UIMC1, ULK3, ULK4, UMAD1, UNC13C, UNKL, UQCC4, USF3, USP45, USP54, UTS2B, UVSSA, VARS1, VARS2, VAX2, VIP, VKORC1, VLDLR, VMA22, VN1R1, VN1R4, VNN1, VPS18, VPS54, VWA1, VWA7, WARS2, WDFY4, WDR20, WDR55, WDR64, WHR1, WNK4, WNT7A, XAF1, XBP1, XIRP1, XPC, XYLT1, YAE1, YDJC, YEATS4, YJU2B, ZBED4, ZBTB12, ZBTB20, ZBTB24, ZC2HC1C, ZDHHC11, ZDHHC17, ZFP57, ZFYVE19, ZFYVE27, ZGLP1, ZKSCAN1, ZKSCAN3, ZKSCAN4, ZKSCAN8, ZMIZ1, ZMPSTE24, ZNF107, ZNF133, ZNF140, ZNF165, ZNF177, ZNF219, ZNF236, ZNF280D, ZNF281, ZNF283, ZNF311, ZNF419, ZNF45, ZNF559, ZNF559-ZNF177, ZNF578, ZNF595, ZNF623, ZNF629, ZNF646, ZNF665, ZNF668, ZNF676, ZNF680, ZNF707, ZNF708, ZNF730, ZNF771, ZNF783, ZNF784, ZNF835, ZNF92, ZNRD2, ZSCAN12, ZSCAN23, ZSCAN31, ZSCAN9, ZSWIM2, ZSWIM8
